Paper: PMC5886112
Gene lists read by software from the paper's tables and supplementary files (Rummagene). Names were converted to human gene symbols, whatever the organism studied; row order is not kept.

Column: supplementary_tables_ddy006.xlsx-ST2-Supp_Table_2-_Replication_of_Petersen_et_al_metabolite_associations_with_CpG_methylation
Caption: 3996 molecular phenotypes in saliva, blood and urine samples of up to 359 individuals (**Supplementary Material, Table S1**)  Click here for additional data file
Genes (16): ABCG1, AHRR, ALPG, CPT1A, DHCR24, F2RL3, GFI1, MYO5C, PHGDH, RARA, SLC1A5, SLC25A22, SLC7A11, TPM1, TXNIP, UGT2B15

Column: supplementary_tables_ddy006.xlsx-ST3-Supp_Table_3-_Statistically_significant_metabolome_proteome_lipid_and_glycome_associations_with_CpG_methylation
Caption: 3996 molecular phenotypes in saliva, blood and urine samples of up to 359 individuals (**Supplementary Material, Table S1**)  Click here for additional data file
Genes (12): ABCG1, AHRR, ALPG, CPT1A, DHCR24, F2RL3, GFI1, MYO5C, RARA, SLC7A11, TXNIP, UGT2B15

Column: supplementary_tables_ddy006.xlsx-ST4-Unnamed_1
Caption: 3996 molecular phenotypes in saliva, blood and urine samples of up to 359 individuals (**Supplementary Material, Table S1**)  Click here for additional data file
Genes (5): CPT1A, DHCR24, MYO5C, RARA, SLC1A5
